Source: Rummagene, which extracts columns of genes from supplementary tables. Genes are given as human symbols even where the study used another organism, and not in the table's order.

Genes (5): IL6 IL17A IL2 GAPDH IL12B
Column: main.nxml-Table_2-Gene1

Paper: PMC10864803
